Paper: PMC7780637
Gene lists read by software from the paper's tables and supplementary files (Rummagene). Names were converted to human gene symbols, whatever the organism studied; row order is not kept.

Column: 12943_2020_Article_1300.nxml--Gene
Caption: Li et al. observed that circ_0018069 is significantly downregulated in BCa tissues and in T2**4**  Relationship between circRNAs level and clinicopathologic characteristics in BCaKIAA1462MTDHASXL1ZFRSLAMF6HIPK3FNDC3BFGFR3TPPPCASC15FIP1L1BPTFCDYLCEP128FAM114A2FUT8ITCHLPAR1MTO1PICALMPRMT5PTK2PTPRARGNEFATICZNF292SLC8A1TFRCUBXN7VANGL1ZKSCAN1SLC41A2CD2APUVRAGMYLK
Genes (30): APAF1, B4GALT3, CDK6, CREB1, EGFR, EYA4, EZH2, FGFR2, FGFR3, FNTA, FOXP4, G3BP2, HPSE, IGFBP2, KLF10, KLF9, LDHA, MMP9, MTDH, PHLPP2, PTEN, RAB27A, RUNX2, SOX11, STEAP4, TCEAL1, TFRC, VANGL1, VEGFA, ZEB2

Column: 12943_2020_Article_1300.nxml--Host_gene
Genes (34): ARHGEF28, ASXL1, ATIC, BPTF, CD2AP, CDYL, CEP128, FAM114A2, FGFR3, FIP1L1, FNDC3B, FUT8, HIPK3, ITCH, JCAD, LPAR1, MTDH, MTO1, MYLK, PICALM, PRMT5, PTK2, PTPRA, SLAMF6, SLC41A2, SLC8A1, TFRC, TPPP, UBXN7, UVRAG, VANGL1, ZFR, ZKSCAN1, ZNF292
